Paper: PMC12684900
Gene lists read by software from the paper's tables and supplementary files (Rummagene). Names were converted to human gene symbols, whatever the organism studied; row order is not kept.

Column: pnas.2416980122.sd08.xlsx-DatasetS8-Candidate_genes-candidate_genes_dogs
Genes (52): ADCY6, ATP6V1G2, B3GAT2, CCL17, CLIC1, COX5A, COX8A, CSN2, CX3CL1, CXCL10, CYP1A2, CYP21A2, DDX39B, FAM32A, GNG10, GOT2, GPX5, GYPC, HSPA1A, KCNE2, LALBA, LGALS12, LTA, LTB, LY6G5C, NFKBIL1, NRAS, OR1A1, OR52P1, OR56B2, PI3, PSMB8, PSMB9, PTGS1, RAB8A, RAN, RNASE4, SLC5A3, SLPI, SMAP1, SULT1B1, TAP1, TAP2, TAS2R10, TAS2R42, TAS2R7, TFAP2B, TMEM132C, TNF, TRIM6, TRPV1, WFDC2

Column: pnas.2416980122.sd08.xlsx-DatasetS8-Candidate_genes-candidate_genes_dogs_noDLA
Genes (37): ADCY6, B3GAT2, CCL17, COX5A, COX8A, CSN2, CX3CL1, CXCL10, CYP1A2, FAM32A, GNG10, GOT2, GYPC, KCNE2, LALBA, LGALS12, NRAS, OR1A1, OR52P1, OR56B2, PI3, PTGS1, RAB8A, RAN, RNASE4, SLC5A3, SLPI, SMAP1, SULT1B1, TAS2R10, TAS2R42, TAS2R7, TFAP2B, TMEM132C, TRIM6, TRPV1, WFDC2

Column: pnas.2416980122.sd08.xlsx-DatasetS8-Candidate_genes-candidate_genes_wolves
Genes (70): ADGRE2, AGER, ARHGEF39, ARSA, ASB3, ATP6V1G2, B3GAT2, CA9, CALCR, CANX, CASP2, CASQ2, CD274, CGN, CLCN1, CLIC1, COX8A, CSN2, CYP21A2, DAPK1, DDX39B, EBAG9, EPB41, FCGR1A, GNGT1, GOT2, GYPC, HSD17B14, HSD3B2, HSPA1A, IL33, KITLG, LGALS12, LTA, LTB, LY6G5C, MRGPRG, MT2A, MT4, NCR1, NFKBIL1, NGF, NPY1R, NPY5R, OR52P1, OR56B2, PI3, PLEK, PSMB8, PSMB9, RLN2, RNASE4, RPL18, SLPI, SMAP1, SULT1B1, TACR1, TAP1, TAP2, TAS2R39, TAS2R40, TAS2R41, TMEM190, TNF, TNNI3, TRIM6, TSHB, TYRP1, UBE2S, WFDC2

Column: pnas.2416980122.sd08.xlsx-DatasetS8-Candidate_genes-candidate_genes_wolves_noDLA
Genes (55): ADGRE2, ARHGEF39, ARSA, ASB3, B3GAT2, CA9, CALCR, CANX, CASP2, CASQ2, CD274, CGN, CLCN1, COX8A, CSN2, DAPK1, EBAG9, EPB41, FCGR1A, GNGT1, GOT2, GYPC, HSD17B14, HSD3B2, IL33, KITLG, LGALS12, MRGPRG, MT2A, MT4, NCR1, NGF, NPY1R, NPY5R, OR52P1, OR56B2, PI3, PLEK, RLN2, RNASE4, RPL18, SLPI, SMAP1, SULT1B1, TACR1, TAS2R39, TAS2R40, TAS2R41, TMEM190, TNNI3, TRIM6, TSHB, TYRP1, UBE2S, WFDC2
